Paper: PMC10065081
Gene lists read by software from the paper's tables and supplementary files (Rummagene). Names were converted to human gene symbols, whatever the organism studied; row order is not kept.

Column: jci-133-161084-s074.xlsx-Sup1b_DGE-Supplementary_Table_1b_Differential_Gene_Expression
Caption: Supplemental data set 4
Genes (2028): TAAR1, GASK1B, BPI, DMBT1, SNRPN, NLRP12, CSRNP3, CCDC85A, NHSL2, KRTAP16-1, SH3PXD2A, KCNH1, DCN, DLL3, LAMB1, KCNK10, SHC4, FOXA2, ADAMTS12, TGFBI, CALD1, CXCL2, PRRX1, NPHS2, NUAK1, GABRA1, EFHC2, EPDR1, C7orf57, CP, TCF7, KRT1, KLHL32, CD3D, FCRL3, WDR88, LRRN2, ADAMTS14, GNG11, ADCY2, PPFIA2, GP1BA, RGN, TMPRSS11E, COL5A3, PURG, CLDN11, AICDA, GNAT3, SCUBE3, KIF2C, HAND2, RNFT2, PAX8, FHL1, AGT, CAPN8, CHST9, C4B, H1-6, SERPINF2, HOGA1, ZNF729, TRAT1, PRG4, IGFL2, ZPLD1, PRSS1, NLRP4, OLFML2B, PLA2G5, CYP27C1, ADGRB3, ZIM2, CPB1, PDGFRB, TSPAN18, FXYD6-FXYD2, GLT8D2, PAM, CT55, AZU1, NOX1, DCANP1, LOC101930434, ITGA11, C6, SLC28A2, SMTN, CD38, BTN1A1, SH3PXD2B, GDNF, PSG9, TLL2, FMN2, KLF9, SLC27A6, PDGFD, CXorf65, PTGS1, LTB, OR5B21, LPAR4, COMP, GHR, SORCS2, TMEM92, SSTR3, SPX, LBP, DPF1, PRLR, KCNB2, TGFB3, LMO3, GLP2R, CDH16, NDNF, POTEG, SYNDIG1, IFNL1, LEFTY1, GYPB, BLID, NR4A2, MEIS3, SUSD5, PALM, KRTAP3-1, GATA4, GSDME, HOXD11, NOS1, HECW1, ZNF365, CGB7, RNASE4, TNFAIP6, FOXC2, CORIN, ACSL6, IFNG, PRR19, SERPINB11, IGSF9, PCDHGC3, ACSM3, SAMD11, FEZ1, PIWIL1, DCAF8L1, PRRG3, PAX2, SCN7A, SLC2A2, ZNF878, IRX1, MXRA5, COX4I2, AHSG, CDHR2, TM6SF2, PHACTR3, MUC5B, C5orf58, FGG, LIF, KLHL34, SLAMF1, LAMC3, RBMS3, LAMP5, CLCA4, TIAM2, CCDC178, TCL1B, SYNPO2, GDF6, H3C13, IRAK3, FXYD1, COL18A1, PMEPA1, P2RX2, LOC102724117, SIT1, ZCCHC24, ITGBL1, CC2D2B, FABP4, SHISAL1, NKAIN3, HIC1, TLR9, HBE1, C10orf67, LGALS2, ESPN, PDGFRL, SLC30A2, LRRC17, TPST1, ANKRD55, FNDC1, TBX4, RARRES2, RCAN2, C1R, CD247, CFAP221, INSYN2B, FRMPD1, RYR2, SYNGR3, KIR3DL2, SERPINE1, SYNC, TMC2, CFHR4, PLAAT1, PLA2G2D, FGA, AADACL4, CFHR3, HAO1, BFSP2, FAM163B, RYR3, TAT, TRABD2A, SERPINA4, WDR64, MAST1, CHRNA9, KLHL38, IHO1, BDNF, TTC24, DCHS1, SYNM, CDH3, CD37, MFAP4, AVPR1A, P2RY10, E2F2, MYH11, CLEC1B, PCDH12, HBG2, EPHA5, ADAMTSL1, OCA2, PRKG1, MATN3, SPRY4, ASB5, TRPM8, STON1, OR2T10, H3C12, XCL2, GRHL1, OR7A5, SLC30A3, ITGAV, C4BPA, STMN2, HBA2, GLIS2, TCEAL2, KCNJ1, COLEC11, MYL9, CHSY3, SERPINA3, CD96, PALM2AKAP2, TSPEAR, B3GAT1, ALB, OR2G6, BDKRB1, KRTDAP, ADH1A, HSPA12B, RGS7BP, ZFP92, DLX3, FOXO6, CCNE1, SERPIND1, JCHAIN, ZBTB16, H2AC18, APOA1, FAM9C, EMP1, ENHO, TIMD4, COL1A1, LTA, SLC7A3, LMOD1, MUC16, GRAMD2A, IDO1, CACNA1H, SMIM32, CPXM1, FMOD, CDH13, MUC15, BHMT2, SOHLH2, FASLG, ARRDC5, CARMIL2, SNX22, FBXO32, SAA4, TAP1, CST2, TMEM100, SDC2, TGFB1I1, HIGD1B, PGLYRP4, ZNF683, OR56B1, ALDH1B1, FIBIN, PIMREG, MRPS12, OBP2A, SMARCD3, SLIT2, PPP1R3A, KIRREL1, LHX4, PTGIS, PXDN, SPIC, SLC39A14, CCNI2, SERPINH1, ASPA, GARIN5B, H3C15, GPX3, SLC2A9, IL12B, PPP1R1A, CNR2, HTRA1, ANGPTL1, OLR1, HMSD, THBS4, CRIP3, ZC3H12D, AGMO, NAT8, LOC102724197, SP140, MMP23B, GZMK, VWCE, CYP1B1, SEPTIN3, TUBA4B, H4C14, PSG7, RGS4, TMEM204, KCNJ10, S100A7A, POSTN, SLC12A3, ST6GAL2, ANXA10, HGD, TRPC6, LCN6, AOX1, HIC2, CEP112, FAM151A, COL3A1, SLA2, CLEC11A, TBX18, CCKAR, CCDC141, CYP39A1, ADRB3, MASP1, C1orf105, SERPINA9, KIF12, VIM, GMNC, DPYSL3, MS4A6E, LAMA1, F2RL3, PCDH18, APOLD1, UGT1A8, AGXT, KEL, SAPCD2, MARVELD1, FZD1, ACKR2, SLC16A12, SCN2B, PSD, TKTL1, MLIP, AMIGO2, TENM4, HEPH, TBX15, EPHA6, CD79B, RASGRP2, RASGRP1, CFI, IL36RN, CD248, KLRG2, UNC5D, BRSK2, OLAH, FGD5, LGI2, HTR2B, KCNJ6, CHST3, TCF21, TSPAN1, PHLDA1, ELOVL2, MIXL1, CPEB1, ZFHX4, PAGE4, BAAT, ADAMTS4, P3H2, HOXD8, S1PR4, LRRN4, ELFN2, TARP, CAMK2A, HHIP, PCDHA1, IGSF21, SCNN1G, RNF157, WDR86, AMH, ZG16B, ISLR, RAB23, TMEM252, HBD, SNCA, SCML4, FCRL1, ZNF280A, FER1L6, MYB, CLXN, NKG7, MEGF11, PACSIN1, ITGA5, COX7A1, TEX101, ITGB6, DSG1, SASH3, SORBS1, ZEB1, CYP2W1, ZNF367, DEPTOR, KLF15, F9, CHRDL2, ARHGAP6, VAT1L, MMP8, RAD54L, CRIPTO, NACAD, RTL3, SAA1, CD1A, TEX26, DNAJC22, KIAA1755, FGF16, SLC35F4, DIRAS3, ATRNL1, RTN4RL1, ADGRA2, DACT1, IL11, CDH4, KCNK2, PRICKLE2, FAM135B, PDZRN3, CACNA1C, CYP26B1, SPEG, NECTIN4, FCRLA, ARSJ, HSPG2, BAALC, MYADM, PREX2, MMP13, PIK3C2G, ALX4, LUM, TGFB2, CRP, TSPAN32, LOXL1, B4GALNT4, NTM, CLEC4M, ADAM33, HEATR9, XAGE2, NOG, HAS2, FAM178B, LDHAL6A, TMEM191C, BGN, SLC6A11, FCRL4, LY9, CCDC33, ANTXR2, CSPG4, KLK2, MESP1, ITGA10, GRM5, OR1L3, SLC6A1, ABCA9, ACRV1, OXCT2, FBN1, PER1, SGCD, CCIN, KANK4, PLPP4, SEMA6D, CLDN6, NKAPL, FKBP10, TRIM50, PPP1R14A, IGFBP7, FBXO27, MUC5AC, AURKB, FAM216B, SHOX2, SERPINA11, TREML2, SLC3A1, OR4F15, KCNIP4, PCSK9, UNC5B, BRME1, MAOB, KLRK1, LAMA4, INSYN1, PIEZO2, MAMDC2, ACAP1, DMGDH, DCAF12L1, NPFFR2, MMP1, CNN1, C2CD4C, TCEAL7, CPS1, ATP4A, F2R, SOX10, GLDC, DLC1, HKDC1, TCP11, SP6, CD7, CD28, ISLR2, C4A, TWIST2, DDR2, EDA2R, CHRM2, PLEKHH2, TRPM6, GLI1, PDE11A, MS4A1, ASPN, PELI2, MESP2, FMO3, HMCN1, RP1L1, KCNMB2, NR4A1, CREB3L1, C9, CCR6, EDNRA, MUC12, CD109, CLDN2, CLEC3A, SFRP5, CTSW, PTGER3, HEYL, GATA5, LAYN, KCND3, TRPC4, SPATA18, TNS2, ADGRD1, FAM107A, NKAIN1, SLC22A16, CHAT, PNMA3, HPSE2, ZAP70, PROK1, KCNJ16, TDRD10, CFD, FGF18, COL6A3, AHSP, C11orf21, NALCN, PKDCC, H2AC7, SNAI2, OR52N4, CD48, GCSAM, NTSR1, ENAM, GRP, ANGPTL2, NEXN, ST6GALNAC5, ASPNAT, SMOC2, SLC17A3, GRIA4, NIBAN3, IGFN1, STXBP6, LTBP2, HTR7, LRFN2, ACMSD, CLEC9A, ABCC9, CRLF1, PHLDB1, LHCGR, RASD2, LYVE1, LGALS1, SHISAL2A, GDPD3, MYOM1, CXCL8, COL16A1, LDB3, NUDT11, SLC16A4, GCNT7, BRINP1, PHYHIP, PARP15, ADAMTS9, TIFAB, GPC3, MMP2, GRIN3A, DENND1C, DGKB, VNN1, CBLN4, APOH, FLG2, COL4A2, CLRN3, SLITRK5, CILP2, AGBL1, WFDC1, PID1, INSRR, TCIM, MROH7, FOXD4L4, OLFM4, FN1, NCCRP1, C16orf89, FBN2, SIRPG, THEMIS, TCL1A, TNFRSF19, GZMH, IGFBP4, ALK, DPEP1, S100A1, GCNT3, NXPE2, AARD, YBX2, FHL5, SAA2, F13A1, FAM3D, MYO3B, PRPH2, IGFBP1, SLC45A1, CACNA2D1, KNDC1, CCN2, FMN1, ADAMTS15, GREM2, SPATA16, RNF152, CDH11, MYH15, KCNJ11, ACTA2, PRKD1, CD3G, RXFP1, CALB2, CCL21, GRIN2B, SULF1, NELL2, ATP1A2, CAPZA3, CASQ2, TNFRSF10C, FMO1, MICU3, RUNX1T1, LRFN5, LGALS14, GYPA, PLG, NCAM2, LOC102723407, PEG10, GLIS1, POTEE, DNASE1L3, ZSCAN5B, CXCL6, GFY, PDK4, KRT33B, VIP, SFRP2, PLCH1, DCBLD1, IGF1, CYP4A22, KIR3DL1, KRTAP1-5, HSPB2, LIMS2, PCK1, HBB, KIF26B, KERA, SNED1, AMTN, MMP7, ACTG2, HOXD10, NGB, ACSM2B, CREB3L3, TREH, THY1, PCDHB5, SCTR, DUOX2, NKAIN4, ANKH, DYNLT5, CD19, NUF2, CLEC17A, SAA2-SAA4, ALDOB, RERG, TF, HSF5, TSHZ3, GPR31, GRID2, RAMP1, ADORA1, NRP2, RANBP3L, GPLD1, MYBL2, OR2T2, COL27A1, KCNIP1, ALOX12, SOX17, SLC4A1, GLI3, AIRE, ELMOD1, MT1M, SLC24A3, MCM2, SHANK1, CPO, ECM2, SSPN, USP6, ELANE, NRG1, SUN3, CCDC3, CD6, INSYN2A, PRELP, NGFR, CT83, ALDH1A3, PDLIM3, TNFRSF13B, KCNK3, GRIK2, CES1, FBXL13, GABRD, PRSS12, PLAAT5, PNMA2, FILIP1, PABPC4L, CCDC8, MTNR1B, CNTN1, OLFML3, PLAC8, MRGPRF, ETV1, ALKAL2, CIDEC, CYP19A1, ITK, VGF, CCDC60, AFP, PPY, G6PC1, VPREB3, LIX1, WDFY4, KRT15, CHRNA2, CR2, KRT18, MOGAT2, FAM229B, TXK, CNRIP1, CXCL10, MAP1A, OR2M3, CDH18, RTP5, CTSK, SUSD3, DIXDC1, RASL12, CLEC14A, RARB, FCN3, HSD3B1, CYP4F22, ROS1, PSG1, NOS1AP, CTRL, CYFIP2, PLP1, LGR5, SFRP4, PDE5A, BOC, OR2T11, CDH20, HMCN2, CFAP126, FBXL7, FAM20C, OR2L2, SPON1, TG, PGM5, APOA4, KCNK12, ANXA13, OR2L3, RGS11, NECAB2, DCDC2C, IL17F, BTLA, RP1, NCAM1, SRD5A2, HSPB6, C3, PIWIL3, RHOF, FAP, REG4, NXF3, TBX5, APOC3, REDIC1, PLEKHG4B, KRT72, NR2E1, ADAMTSL3, ELN, CRTAM, PCP4, APOA2, MYOM3, FCN2, FCER1A, CSMD2, FAM20A, GRM7, NKX2-2, H3C14, FXYD7, ZNF541, GRAP2, CA1, ANGPTL7, CLCA2, CORO1A, OR5AK2, HAPLN4, CDO1, PLPP7, CXCL9, F10, FGF7, ADAMTS16, CNTN4, MROH9, HOXC6, ROR2, ITGB7, MXRA7, EML5, TPM2, CA10, KCNA3, TUBB4A, TNC, RHBG, SOSTDC1, CFH, SUPT20HL1, GREB1, MAP4K1, KITLG, PTGS2, IL33R, CD27, JAM2, UGT3A1, NRP1, NFIX, MYOCD, IGFL3, APBB2, PSORS1C1, CNIH2, CD8B, DNTT, GLB1L2, KIF15, TMEM145, RGS7, C1orf87, WNT6, LZTS1, LRRC15, GALNT15, TPM1, VCAN, PCDH7, CTHRC1, SMIM3, GRIK4, SLC5A2, GALNT5, CYP2E1, NT5E, CCR7, TIGIT, HABP2, C12orf42, FER1L5, IKZF3, CARD10, ZNF750, TTN, P2RX5, IL21R, LHX1, REN, GABRG3, ASRGL1, ACTC1, FOSB, PTCHD3, POU4F1, TTC16, AGTR1, NPAS4, SNAP91, ITGAD, HBA1, FCRL5, C1QTNF3, AEBP1, IRF4, FHOD3, PATL2, LRRC32, DOK6, CDX2, EDIL3, CD3E, BCHE, ADAM12, MYT1, TMEM240, EYS, ASF1B, PSMA8, ARHGAP20, CDC20B, PLCD4, MAP1B, NAPSA, SAMD7, TNFRSF13C, CCBE1, OR2L8, KLHL30, CYP8B1, KCTD16, PROC, SPOCK3, CDH8, MS4A8, EPCIP, LOXL2, GADL1, MYOZ3, SLITRK6, FILIP1L, PTCHD4, METTL24, PRDM9, HPR, H2AC17, TMC8, PAX5, RBPMS2, CCDC184, CD24, DGKI, ACER1, SOX6, ACKR5, GPR176, PCOLCE, PLN, SLC5A9, ALOX15B, BICC1, GSTA1, EPHA10, OR2AK2, TBXA2R, MSRB3, TMEM59L, TLE6, TAGAP, KLHL4, RAPGEF3, FOXI3, CDC25A, LCK, ABCD2, TESPA1, NCR3, CLDN10, COL14A1, GALNT13, CAVIN1, SFRP1, GJB2, IGFBP2, DIPK1C, IQSEC3, CD79A, IL1RAPL1, FGFR1, CDC42EP5, MYT1L, CLEC18B, CALB1, SERTM1, ESX1, TWIST1, PTX3, SLC6A3, ARMH4, RLN1, GEM, PON3, DAB1, GPR174, HGF, CYP3A4, PNOC, TEKT5, GREM1, COL24A1, GLYATL1, HORMAD2, SIM1, RNASE2, MYCL, ARMH2, SYT3, CLEC4C, MYLK, CYP21A2, STS, LRCH2, ADAMDEC1, ANGPTL3, NID2, MEDAG, SLC18A2, UNC5A, AMPH, ADH1B, ERFE, PEG3, DUOXA2, COL15A1, TMEM130, WNT8B, SYN1, ADAMTS5, CYP1A2, PAPPA, LURAP1, ADH4, MLLT11, C11orf96, CDH22, INMT, IGLON5, ZNF705A, HASPIN, HSD17B6, FLRT1, PODN, ESYT3, ALDH3A1, PTCRA, BANK1, SLC13A5, TMEM132E, CEBPA, TNS1, SLC16A2, ENPP1, VSTM1, PLA2G10, PRSS23, SERPINA1, NAV3, KSR2, COL11A1, ZNF728, APCDD1, FDCSP, SCN3B, LRRN4CL, CHRD, ITIH3, MCEMP1, SCNN1B, GPA33, RPTN, ADIPOQ, KCNMB1, TMPRSS15, SSC5D, SH2D1A, NKD1, PPIAL4C, ENO4, H2BC18, CIMAP1C, MUC22, NMNAT2, SHC2, ZNF98, IRF8, PTPRG, SYDE1, SPRY1, PTPN5, FXYD6, PIP, RNF212, ERVH48-1, ADAMTS18, SLC1A7, LURAP1L, C1orf226, ANO4, SLC13A1, FGF1, ALOX12B, BCL6B, SERPINA6, SH3GL2, NUTM1, MRC1, COL21A1, TAFA5, NTRK3, AGPAT4, BNC2, KLK4, RALBP1, CR1L, F11, GRIA3, CD52, FGF22, DNAH8, GLB1L3, PYHIN1, PNMA8A, COL10A1, COL8A2, GPR18, NPC1L1, AGXT2, CYP3A7, RARRES1, NOTCH4, NID1, EMILIN1, PPFIA3, GRIN2A, LAX1, SPRR1B, ANKRD7, PDGFRA, MC2R, AOC3, ATP10A, BHMT, PKD1L3, COL25A1, KCNIP3, KRT81, CPA3, FREM2, NPTX2, COL6A1, CPE, DACH1, H2BC17, AUNIP, PLA2G2A, SSTR5, MEF2B, FAXDC2, BSPRY, RDM1, DDIT4L, EVA1A, MEIS1, OMD, ACCSL, AKAP6, HTR1B, RBP4, SPOCK1, MFAP5, KLHL14, SLC18A1, SCG2, VSTM4, GPIHBP1, CILP, RPE65, C21orf58, KRT16, DNAJB5, CD8A, TNFRSF17, AFM, CLDN19, SLAMF7, ALPK3, MMP14, CYS1, SMIM45, PPP4R4, ZFPM2, CCN5, SLAMF6, PRDM6, HNF4A, GXYLT2, HAS1, ISM1, DAW1, GAL, DYRK3, STON1-GTF2A1L, STXBP5L, CHGA, HP, ALAS2, NR4A3, UACA, SRPX, FSTL5, UBE2QL1, SPATA31G1, GPX8, OLFML1, CYP4A11, CNTNAP3, HAO2, EVC2, PGC, PRICKLE1, ADAMTS2, GPC5, NUGGC, ELFN1, ZNF804B, PDLIM7, GP6, FAT4, TRO, CPN2, RGL4, VGLL1, FOXL1, SHD, MMP16, FBLN5, TFPI2, FUT9, ATP7B, LPCAT2, SERPINE2, NCR1, NEGR1, KIAA0319, SCGB1A1, SNX31, CAVIN3, CCL1, APOD, ITLN2, DCBLD2, FYB2, HIF3A, BMPR1B, MCHR1, TLR10, STAP1, ZBP1, RAD51AP2, KIT, RSPO3, ADAMTSL2, NELL1, GFAP, COL12A1, LAMA3, GPR25, SLC11A1, ORM1, WIF1, CXCL13, NOS2, ZNF521, GCNT4, FLNC, SLC24A2, REG1B, ACKR3, MASP2, HSPA12A, SMIM24, PTPRT, SPRR2A, DACT3, CNFN, CDKN2A, PKNOX2, GALNT17, SRPX2, LRRC55, DCHS2, NPR3, F2RL2, GAP43, RETN, DPP6, ABCA6, CRISPLD2, GPC6, DAO, COL5A1, SPATA31C2, HPX, IL17REL, FCMR, PDPN, RAI2, VEGFD, SLC34A2, SEPTIN1, LPA, P4HA3, KCNG1, C14orf39, DRC11, PDX1, GULP1, TFF2, SNCAIP, EYA4, RHOH, FKBP7, PTHLH, COL1A2, RASD1, UGT2B17, SLC35F1, NOX4, TBX21, COPZ2, TNR, GUCA2A, IHH, TIMP1, RHOJ, PMP2, TAGLN, MZB1, RCOR2, COL5A2, DKK3, ATP6V1C2, IL20, LILRA4, OR51B4, RGS17, KCNJ8, CD5, E2F1, OR51B5, PCDH20, UPK2, TRIM55, LRRIQ4, CCL16, TMEM52B, CPN1, OR1Q1, ROR1, FOXF2, CD164L2, DIRAS2, BCAT1, PVRIG, H2BC26, MYCN, ADAMTS6, KIR2DL3, PEAR1, CCNA1, KRT77, C5orf46, IL21, CDH15, PALLD, DLX1, LY6H, CSRP1, DDIT4, CFAP46, MMP11, SCARF2, GBP6, BLK, FOXN4, A2M, H2AC21, SLC6A20, TMEM158, LYPD8, ZNF695, TENM2, NHERF4, NTRK2, NDP, PDE6G, SPINK6, ECRG4, MTUS2, CCL5, SPARCL1, ACP7, LAMA2, CA6, FBXL22, ADGRG3, DRP2, REELD1, H2AC13, DENND2B, LAMP3, LOX, C14orf132, DES, PRDM7, NXPH3, CYP4F8, WNT11, HRH3, MYH6, CDK15, DNMT3B, STK32A, EPHA3, LEP, HTRA3, GPR55, CRYAB, IRAG1, C3orf80, CD2, MUC2, OPN4, FCRL2, OR2L5, PPEF1, RCN3, ACOD1, ADAM29, RGS9BP, GALNT9, TUBAL3, ADGRG5, INHBA, LOC102724971, CST1, SMPD3, AGRP, ATP6V1B1, ACOX2, CYGB, C5AR2, SCG3, OR7D2, C8orf48, DPPA4, SERPINC1, PDCD1, CCN1, CLIC3, TRPC3, PDZRN4, IL2, CDC20, SPIB, GKN1, PPBP, WNT9B, ASZ1, RSPO2, GSTM5, TRIM15, OR51B2, GOLGA8N, TMPRSS13, C8orf88, MGP, TMEM272, RIMBP2, LTF, ABCA8, PSG5, NAP1L3, NRG3, GCM1, SLC6A17, IL2RB, ALOX15, HPGDS, ANTXR1, CKS1B, SLC12A1, MYH7, CPB2, TAC3, DSC1, SLC5A4, ARHGEF25, PDE3A, LXN, FCER2, ENTREP2, ANXA9, KRT73, SHISA8, GBP5, ANO3, SEMA6B, LRRC19, ARSI, BEND4, SPOCD1, MYL11, SPINK13, HMGA2, CYTL1, CDH19, SLC22A11, EVC, KRT9, MPZ, BBOX1, ISG20, C1S, GAS1, ACSM2A, DMKN, PRR9, SCG5, ASXL3, ITGB3, CCL19, OR2B6, CXCR5, KCNE4, SAMD14, C8B, PI15, PDLIM4, UNC5C, PAMR1, TPO, SMKR1, HBG1, MOXD1, DMD, MAPK8IP2, ARSL, JAM3, HSPB7, EBF2, VWA5B1, GFPT2, PLEKHD1, SNAI1, THBS2, CPXM2, WWTR1, EPYC, LDB2, PTGFR, SMOC1, ARG1, ITPRIP, MSX1, SNX20, MYOC, RERGL, VENTX, GZMM, LMCD1, TMPRSS2, CALCB, MAL, DNAH17, HPDL, EPGN, ATP1A3, MT2A, NUDT10, DTNA, TDRKH, NREP, RNF180, PAEP, ANGPTL4, CGNL1, EFEMP2, XKR5, PTN, C1QTNF7, NEFM, FAM110D, KCNT1, SERPINF1, MUC6, TIMP2, PTPRD, CYP24A1, GRHL3, HLA-DOB, MRC2, EOMES, PCDH11X, EMCN, TMEM52, RFX8, PODNL1, RTBDN, COL6A2, THBS1, MMP10, PHYHIPL, COL8A1, SULT1C4, ELL3, CTSV, ACTBL2, HEY2, FGF9, EYA1, KLHL13, FGL1, SYNPO, ITIH2, TRIM10, TREM1, SPON2, BTBD19, MAGEA1, TIMP3, FUT7, ITGAL, IGFBP5, GDPD4, PHF24, PTPRN, ZNF716, SCRG1, PRUNE2, ADGRG4, GLI2, SLIT3, PLXDC2, NCF1, H3C10, DRD2, NNMT, PLXNA4, XPNPEP2, CD93, TSHZ2, CPQ, SALL1, HTR2A, FAM180A, KIF1A, PABPC5, DPYS, RELN, SUGCT, PTPRCAP, FBXL16, KCNB1, TMEM200A, RLN2, ECM1, GLYAT, GUCY1A2, NOXO1, LAMC2, KLF17, STRA6, TMEM156, TMEM132D, ADAMTS1, SLC17A1, SELL, ATOH8, FZD9, GP2, KRT2, BCL11A, AZGP1, SYT9, FGB, TEK, STARD13, SLITRK4, GALR1, VIL1, ITGA1, CTNNA3, LGALS7B, DUSP1, CRNN, OPCML, FERMT2, LAG3, DACT2, DNAJC12, CD40LG, SLC6A4, MYH2, HTR3A, SLCO1B1, CEACAM5, SMC1B, CPED1, SERPINA5, ADGRL4, TINAG, GPR15, LHX2, NLRC3, CEACAM7, RUSC2, GGT5, THPO, PLAU, BMERB1, WT1, CYBRD1, MN1, HEPHL1, CACNB2, SBSN, LRP1, DLX4, PNMT, SEC14L2, KCNA2, TBC1D10C, SLC9A3, EZHIP, PNMA8B, APCDD1L, CXCR3, LEFTY2, COL4A1, CHST1, TCN1, CD22, PDE2A, POU2AF1, LCTL, MAGEL2, RGS22, SPHK1, CPA5, FGF5, NLRP7, NES, OR7C1, MT1E, TCF23, FXYD2, RIPOR2, RGS2, MFGE8, PDE4C, CD1B, DBNDD1, HPD, ZNF679, NFASC, MRAP, FMO2, FCAMR, SGCA, TCEAL5, TINCR, MXRA8, COL13A1, ADAMTS10, ESPL1, FTHL17, FAM177B, PI3, CCDC80, CCN4, KNG1, PCSK1, TLL1, CDH2, MORN3, OGN, TRAF3IP3, PTH1R, SULF2, ANKRD50, DAND5, HRG, CXCL11, PDGFC, CDH6, KCNA1, SACK1C, DCLK3, CLDN14, GZMB, KCNQ3, FOXF1, CASR, ANOS1, SYN3, PDE1A, CAVIN2, CSDC2, CNTNAP2, INSL3, CALHM5, CLEC2A, SPARC, ZNF831, SGIP1, SLC22A2, LY6G6C, SERPINB12, PADI4, ALDH1L1, MALRD1, GBX1, SHROOM4, MAP6, CHST8, PSD2, MITF, TLR2, ANKRD1, COLEC12, ABCB5, CHPF, UGT1A10, UBASH3A, ZNF469, ATP2B3, SLC47A2, TIGD3, CYP2B6

Column: jci-133-161084-s072.xlsx-Sup_2b_Differential_Expression-Unnamed_1
Caption: Supplemental data set 2
Genes (64): IFIT3, MFSD1, PF4, PSMA3, NDUFS3, APOA1, SEC16A, IFI16, DTX3L, OAS3, EPHX1, U2AF2, RBM39, PDIA6, LIMK1, RNF213, TUBB, KRT14, RPL8, CPOX, HLA-DRA, MX2, FTL, HMGN1, UFD1, PMPCA, API5, CMAS, AP1G1, ACTBL2, OGFR, COX7A2, SH3BGRL3, H2AC14, CD36, RAB10, MPDU1, FTH1, NDUFA12, SIGLEC1, RPL13, COX5A, C1QB, TOMM22, NAA10, HSD17B12, ACTA2, PSMD5, AIP, PRAM1, EWSR1, PI4K2A, APOH, HSPA9, TRIM21, ALDOC, C9, RAB14, TMT1A, EML4, PSMA2, GLB1, CISD2, RPL21
